Paper: PMC4434540
Gene lists read by software from the paper's tables and supplementary files (Rummagene). Names were converted to human gene symbols, whatever the organism studied; row order is not kept.

Column: 12885_2015_1392_MOESM4_ESM.xlsx-Foglio1-Gene; 12885_2015_1392_MOESM3_ESM.docx-4-Gene
Genes (19): IFNAR2, SLX4IP, TSPAN8, VAV3, DENND1A, COL5A1, TOX3, EIPR1, LEMD1, RHPN1, PRKG1, KCNJ6, L3MBTL3, CSMD2, RIC8B, CACNG2, OCA2, TIAM1, AOAH

Column: 12885_2015_1392_MOESM3_ESM.docx-1-Gene
Genes (9): DENND1A, EIPR1, L3MBTL3, TOX3, KCNJ6, BRCA1, BRCA2, PRKG1, FGFR2
